Paper: PMC8420974
Source: Rummagene, which extracts columns of genes from supplementary tables. Genes are given as human symbols even where the study used another organism, and not in the table's order.

Column: 2789481.f3.docx-0-Gene
Caption: Supplementary Table S2: the YTH domain family associated coexpressed genes in LUAD  Click here for additional data file
Genes (148): ABLIM3 AHNAK2 AKR1B10 ANXA10 ANXA8 ARL14 ASCL1 AZGP1 B3GNT6 BTNL8 C6 CA9 CALCA CASR CATSPERT CCL13 CCL17 CCL22 CD1A CD1B CD1E CD207 CDA CEMIP CHI3L2 CHIT1 CLDN10 CLDN3 CLIC3 COCH COL17A1 COL2A1 COL7A1 CRABP1 CTSE CXCL5 CYP2C18 DHRS9 DKK1 DLL3 DLX6 DNAH9 ECM1 ELF5 EPHB6 EREG F5 FAM177B FAT2 FCER2 FIBCD1 FOXQ1 GABRB3 GJB3 GJB7 GRAMD1B HBA1 HES2 HHIPL2 HOXC10 HOXC11 HOXC13 HP HR HSD17B2 HTR2C ISM1 ITGB3 ITGB4 ITPKA KCNG3 KCNN4 KRT14 KRT16 KRT6A LAMA3 LARGE2 LDHC LILRA4 LTF LY6K MAOB MARCO MCMDC2 MMP1 MMP10 MMP28 MRC1 MUC5B MUC6 MUCL3 MYH11 MYOCD NDP NEFL NWD1 PADI1 PAH PCDHGA10 PCP4 PITX1 PRAME PRSS1 PTAFR PTPRT REG4 ROS1 RPS28 SAA2 SCEL SCGB1A1 SDCBP2 SDK2 SEMA3B SH3RF2 SIGLEC6 SIX2 SLC18A2 SLC28A3 SLC6A14 SMC1B SOHLH2 SPTLC3 STAC SULT1B1 SYCP2 SYT12 TCN1 TFF2 TFPI2 TM4SF4 TMEM190 TMPRSS6 TNC TNS4 TNXB TPSAB1 TPSB2 TRIM29 UCN3 UNC5A VILL VNN1 VSIG1 WDR72 WNT7A YBX2 ZG16B
